Gene lists read by software from the paper's tables and supplementary files (Rummagene). Names were converted to human gene symbols, whatever the organism studied; row order is not kept.

Genes (13): MT-ND2, MT-CO1, MT-ATP6, MT-ND4L, MT-CO3, MT-CYB, MT-ND3, MT-ND6, MT-ND4, MT-CO2, MT-ND1, MT-ND5, MT-ATP8
Column: supp_evt119_SupplementalFile1.xlsx-mtG_genes-Gene
Caption: Supplementary Data

Paper: PMC3787671
